Paper: PMC11121229
Gene lists read by software from the paper's tables and supplementary files (Rummagene). Names were converted to human gene symbols, whatever the organism studied; row order is not kept.

Column: ijms-25-05069.nxml-Table_1-Gene
Genes (5): KDM6A, KMT2A, KMT2B, KMT2C, KMT2D
